Paper: PMC11258487 (part 2 of 2)
Source: Rummagene, which extracts columns of genes from supplementary tables. Genes are given as human symbols even where the study used another organism, and not in the table's order.

Column: ACEL-23-e14171-s002.xlsx-eTable_6-eTable_6_Associations_Between_Genetically-Proxied_Protein_Expression_and_Aging-Related_Traits_Using_DECODE_cohort_as_Exposure
Genes (1469): TXNDC5, XRCC4, GKN2, FAM177A1, CDH5, ADSS1, LRIG3, STAMBP, DUT, LILRA4, ASPH, RPL12, LYPD3, VWA1, FAM171B, KLKB1, SCARA5, IL2RA, DPT, PDIA5, SLPI, IBSP, NID2, CHRD, LRP4, CD200R1, C7, ENPP7, PROS1, CACNA2D3, HYAL1, PLAU, ANG, MPPED2, FBLN5, GCA, MTHFS, SEMA4A, CALCB, CRISPLD2, GSR, BDH2, SERPINA12, C9, SERPINA3, PNLIP, LRPAP1, CNTFR, NAXE, CST1, ENPP6, PRTN3, DLK1, ADH5, CASS4, DLL4, TNFRSF1A, PDGFRL, LARGE1, ACADM, F13B, HJV, TPP1, TSTD1, SERPINH1, TCEA2, CD59, CYB5R2, ENO1, ADAMTS15, TIMP3, CTSH, IL17RD, AMY1A, PSG3, EFNA3, LDHB, EPHB1, AZGP1, NPNT, DNAJC10, NCAM2, KIRREL2, SGK3, CPM, HRG, ACAP2, PAM, TCN2, LUM, LRP12, TEC, MYZAP, LGALS3, ACADSB, ACADVL, EVL, PPIC, SPARCL1, ERAP2, IL6ST, CPB1, PLCG1, ALPG, TXNL4B, PCOLCE, NOTCH1, OLFML3, DNPH1, SBDS, ISLR2, BRSK2, CAPN2, IGFBP1, POGLUT3, GUK1, SIGLEC14, SRGN, REG1B, IL2RB, DBNL, ART3, FAP, CCDC134, SIGLEC7, CFD, MUC16, LCN2, CRKL, IDI1, HTN3, GFRA2, CDHR5, ADAMTS5, TIMP2, NMRAL1, ADAMTSL2, IGFBP7, CCDC80, CHST11, TYRO3, BTNL8, MRC2, SELE, C1orf56, TEPSIN, KLK8, ALDH2, S100A2, PLXND1, KCNAB2, SERPINB8, RNPEP, DBI, SFRP4, ROBO1, CD58, IL18BP, RSPO3, PTPN9, SUMO3, PLAT, HOMER2, STAMBPL1, PLG, LCT, EPHA10, REG3G, TLL1, TCL1A, FAM151A, CRTAC1, KLK12, SDSL, PLEKHA1, NCR1, RIPK2, CA10, CBR1, NTM, MYOC, THYN1, PCBD2, SERPINE1, SELPLG, PCDH10, GSTP1, CYTL1, IDI2, TNFAIP6, ITPA, IL33R, RNASE2, FER, MET, FCRL6, IVD, B4GALT1, CAT, TPST1, GPC1, CRELD1, CFH, SIGLEC9, ITIH4, HAPLN4, FN1, KLC1, PDE4A, KLK13, GSS, LGALS9, DTD2, FUT5, BTD, ENPEP, SHMT1, PRSS57, PRG2, MVD, DKK3, SH3BGRL2, GREM2, TLR1, FCGR2B, MTHFSD, TIGIT, ANXA4, AKR7A3, JUND, SERPIND1, FCRL4, HSPG2, ISOC1, XCL2, NRCAM, CNN1, CETN3, CCL5, CTSO, ITGA2, IL1R1, BDNF, MAPK9, TNFSF8, MAPRE1, SLITRK1, GSTM4, BIN1, NEGR1, SPON2, GFRA1, SLAMF6, CD8A, REG3A, LTF, SIRPB1, CCL14, ICOSLG, ARHGAP25, ADA2, COL15A1, LSAMP, GZMM, SCARF1, APOL1, DNAJB12, PDCD5, TNFRSF1B, BMP10, MANSC1, DNAJC17, PGP, LILRA5, TFF2, MSMB, TSSC4, CHL1, FOLR3, CXCL11, GMFG, LEAP2, SELP, SHBG, LILRA2, HEBP1, LRRTM4, MIF, GXYLT1, CPZ, LILRA3, FAM3D, GP6, APOE, RET, TAGLN, PPA2, POLI, TWSG1, MTHFD2, SPINK4, PCBD1, PLAUR, MANBA, ITIH1, USP15, TSG101, CA3, CFL2, HIBCH, HAMP, FGFBP3, OLFM2, GNPDA1, PCYOX1, SPINT3, KREMEN1, PDCD1LG2, NUDT12, RAD1, SMAD1, IL20RA, UNC5C, UROD, SIRPG, PTGDS, BMPER, NTN1, FBP1, COLGALT1, PTPRS, CHI3L2, LINGO1, BLVRA, CEACAM8, NQO2, DTD1, MSR1, LILRB1, LCP1, TNFSF13B, IFIT3, SMPDL3A, CFHR2, TLR3, FUT8, IDH1, KRT1, TAGLN2, AFM, NECTIN4, CNP, TACO1, ICAM4, GP1BA, SPOCK2, IGFBP5, SWAP70, QPCT, CD4, SARS2, COCH, CLPS, IL17B, ARG1, C6, MAX, ASAH2, GSTM3, DPEP2, HBQ1, DNAJB1, LIFR, TTL, OGN, C4BPA, THBS2, ADGRE2, TMEM132B, MMAB, SPHK1, NPTX1, COL6A1, KLB, CST4, MMP9, PECR, NPPA, PIGR, DSCAM, GALP, UNC45A, GGH, MST1, MCF2L, B4GALT7, CA1, CCL3L1, KL, PLTP, IL11RA, TMEM190, GATM, RCN1, PPIL1, GAA, YWHAB, NCAM1, LGMN, APOC1, PTP4A2, COL9A1, LDLRAP1, CCL28, SRL, ADAM23, SEMA7A, CNTN4, BID, TESC, SIRPA, ICAM1, DDX19B, MMP19, SELENOW, ADIPOQ, CREB3L4, CRTAM, MFAP2, PLEK, AOC1, DLK2, C1QTNF5, IL10RB, S100A16, PSME1, BPIFA2, PTGR3, VWF, PSG9, ETFA, USP8, IGFBP4, FMOD, CDON, TINAGL1, CA11, INPP5B, ITIH3, PFKM, ALKBH3, LAP3, SEMA5A, ECH1, ALDOC, CD274, CCL22, CD177, MARK3, TIMD4, MMP7, CADM3, CLEC1B, PTN, TGM3, DNAJB9, FGFR1, FCER2, PRSS27, ALDOB, OMG, FCGR3A, ERBB3, ROR1, DPEP1, PENK, CST6, KLK3, RELT, CCL7, NT5DC3, DARS1, DYNLL2, NELL1, IL27RA, MPO, NAPG, EPHA5, CD14, A4GALT, ART4, SERPINA10, MRC1, GMPR2, SMOC1, POLM, TRIP10, SPINK7, SFRP1, MDK, EPO, NPW, TREML1, FCRL3, CD200, ANXA11, ALDH3B1, BPNT1, PPA1, PROK2, LILRB3, SYK, NPPB, CD48, ARF4, TP53I3, PF4V1, ACAN, NNMT, SERPINB1, VWC2, VTA1, CLEC11A, TAFA5, SAR1A, TLE5, AIF1L, ADAMTS13, MANF, SF3B4, LIPN, ALCAM, FRZB, MDGA1, ABLIM3, CHKB, DEFB4A, PLA2G7, MPG, QSOX2, POFUT3, ST8SIA6, TXNDC15, CXCL6, LYZ, IGFBP3, LRP10, VSIR, PAICS, NPL, CRLF1, GSTM1, EIF1AD, REG4, SCARF2, SERPINA5, HAPLN1, SPINK2, SEZ6L, GPNMB, ANGPT1, PRSS22, PYGL, KLK11, ENPP2, APCS, MYORG, GMPR, UNC5D, SRI, PLXNA1, CHI3L1, CREG1, TPST2, WWOX, PTPRU, PSME2, ST3GAL6, INHBB, PLXNC1, MMP13, TNFRSF11B, WFIKKN1, TGFBR3, SCUBE3, ULK3, TRIM3, LTBP4, APMAP, FOLR2, FGF23, CRP, CCNH, PSAT1, TNFRSF21, PTGR1, LRIG1, PNLIPRP1, PSG4, NUDCD3, TAC1, CHGB, SEMA3E, EPHB4, IFNAR1, KRT20, SMAP1, FLRT2, FCRLB, CST3, DHX58, CNTN2, DNAJB4, HDHD2, SIGLEC1, APOBEC3G, TIRAP, ASGR1, CRHBP, UBLCP1, NAGK, MATN4, CCDC126, COL2A1, CROT, IRF3, AKR1C4, SCG3, BCAT2, DCXR, CDNF, APOH, PDCD6IP, UNC5B, ALAD, PF4, KIR2DS2, LOXL3, CCL17, EDIL3, PGM1, GSTZ1, ADI1, FABP1, NUDT2, FKBP4, B3GLCT, METAP1, HSP90B1, ELANE, LANCL1, RPE, LAYN, TALDO1, ATP1B2, VIM, NUDT1, EGF, PTGFRN, LBP, STUB1, PLXNA4, ADGRF5, GALNT16, FAS, GLTPD2, MAPK13, FAM171A1, PEAR1, CTSV, C3, ENDOU, CCL16, EPHA2, GFER, DAPK2, ECM1, SULT1A3, MAN1C1, PLA2G12B, SORD, SOD3, MATN2, DDOST, LAG3, ENTPD6, NBL1, ESAM, MYOM2, NTNG1, TMEM132A, TNR, IRAG1, PDLIM4, F7, NT5M, PCNP, EDAR, ADH1A, REG1A, NFASC, FAIM, PCSK1, SERPINF1, CPOX, SPINT2, NLGN1, TNFRSF19, HDGF, ARHGEF25, NHEJ1, NETO1, ASF1A, CHST15, RNASET2, PTK7, TNFSF15, PATE4, AKR1A1, GLO1, ECHS1, CHST12, RAB6B, CSGALNACT2, CPLX1, CRIPTO, TPM4, ARSA, DPP7, NMB, IL6R, SVEP1, HSD17B14, DDT, C1QL1, C1orf198, VPS26A, TMEM9, HEXIM1, DCTD, PPP1R14A, KIR2DL4, APP, AK1, CD46, IL16, PMEL, PSG7, HPCAL1, ASL, PLXNB2, ROR2, PTGES2, RALB, ELMO1, FKBP1B, GCKR, HP, CPN2, CD209, MAPRE2, PLCG2, NEK7, ARRB1, CD7, PSAP, RFK, LY75, TFF3, SAA2, CTSB, GPC5, LGR4, ARB2A, STAT3, CCL15, KRT5, RBP1, OBP2B, ACE, GRN, GLRX3, MASP1, GREM1, UBE2F, SFTPB, SERPINA4, FSTL1, SIGLEC6, CFHR4, PNKP, LILRB2, PDLIM1, NRP1, TAPBPL, SCUBE1, CCT5, RFESD, CCL25, FCGR2A, GNPTG, KIAA1549L, PRDX1, AP2A2, RCAN1, SERPINB4, MCEE, ANTXR2, SLITRK6, APOC3, CHIT1, FCN1, COL6A2, BCAN, GRAMD1C, MAN1A2, F11, CCL8, GLRX2, IGLL1, PSMD9, NME2, ADM2, AKR1B1, NPTXR, HAVCR1, PCSK7, GSN, EVA1C, HAGH, PLOD3, TFPI2, ZG16B, ATRN, AMY2B, F10, CXCL5, WFIKKN2, IL12B, OVCA2, APLP2, SELL, LEFTY2, CD300A, RGMB, NCAN, SECTM1, CCN5, B3GNT8, RIDA, MGP, RSPO1, RECQL, CYRIB, RBP4, THBS4, MINPP1, CSRP1, BST1, MGAT4B, UGT1A6, APOA4, CCS, GHRL, ACP5, TPI1, ECI2, PRSS8, GPCPD1, HGD, AKR7A2, ANXA1, NID1, ITIH2, CTSD, SAA4, CRADD, SCGB3A1, TNFAIP8, SPINT1, GFRAL, FKBP2, PRXL2A, SORCS1, GAS1, CCL23, SPP1, ANGPT2, ACAT2, FUT3, TFPI, FGG, DKK1, SERPINB13, PDGFRB, NTN4, SLITRK5, AGRN, VIT, ARL3, GZMK, ZG16, EPB41, PDXK, STARD5, FOXO3, PDGFD, UGDH, CD160, THG1L, ASPN, NAGLU, COLEC12, GSTT1, IL22, PTEN, MANSC4, ADH1C, COMP, CFHR5, AKR1C3, FAH, CD109, PKP2, GSTO1, RAB31, OAF, CRAT, AMY2A, BPI, NUDT5, CASP3, IFNLR1, HDGFL3, ANXA2, CTRB1, HS6ST1, CNRIP1, SPINK1, CLIC5, IGF1R, F5, ALDH1A1, CDCP1, EFNB2, LGALS4, CBLN4, FJX1, ENPP5, IL15RA, APOF, IGSF8, RARRES2, GNLY, ICAM5, KDR, PHPT1, NPDC1, BCHE, MIA, ABO, HBZ, C1QC, CINP, ANGPTL1, ENTPD5, SHANK3, SDF2L1, B4GALT6, ANXA7, HADH, CSF1R, WARS1, SIGLEC12, NME4, TLR2, ESS2, DSG2, IDUA, TEK, CILP2, THPO, RARRES1, MMP12, PRCP, IL1RAP, NTRK2, GALNT13, PI3, LRRC32, HEXB, GPX7, ESD, CA6, PPCS, PTPN7, CLSTN1, STAT6, APOA5, NDST1, ST3GAL1, CAMP, MGAT2, VWA2, PGLYRP2, SHH, SH3BP2, APOB, WFDC2, XXYLT1, FCRL1, MFGE8, IL5RA, FAM234B, MYBPC1, A4GNT, GZMB, PIANP, SEMA6B, HEXIM2, TPSB2, CST5, CCL3, SLAMF7, ESM1, B3GALT6, RTN4R, DNER, RGS18, VEGFC, ERAP1, HAVCR2, FTL, FBLN1, DEFA5, SEMA6A, PCSK2, FCN2, FGFR3, TREM1, CADM1, COL3A1, CKMT1A, NPTX2, NRP2, SPOCK3, SMOC2, PKDCC, RGMA, TNFRSF17, CEL, LILRB5, ARSK, IL12RB1, RAB1A, LRP11, RNASE3, HK2, PSG5, CHRDL2, CMBL, S100A6, PLOD2, INHBC, TPSAB1, GLRX, ADAMTSL1, PGLS, HMOX1, CD68, CRISP2, OLFM1, SEPSECS, ARSB, ACP6, NAGPA, NT5E, PLA2G2A, KLK14, FGL1, UBASH3B, EGLN1, ASIP, RNASE4, FETUB, FCGR3B, CR2, PPID, P4HB, FAM20B, C1QTNF3, TF, PXDN, SEMA3G, CXCL10, EGFR, PDHX, TIMP4, UBXN2B, IGLON5, IL36R, CPNE1, RTP4, KPNA6, EGFLAM, CRABP2, ANGPTL3, FAM20A, ISG15, GNMT, TNFSF14, MXRA7, KLK7, PRKCA, POR, RNASE6, XPNPEP1, SNX1, CCL4L1, RBP7, LDHA, SFTPD, CBLN1, CNTN1, HPGDS, NTF3, B3GNT2, CPB2, HNRNPAB, S100A12, MOB1A, NDRG3, WFDC5, ECI1, PCDH9, HSPB1, LHB, PLEKHA7, NOG, COL6A3, IL22RA2, ADH1B, GLIPR2, AP1G2, GRAP2, ACP1, UAP1, IFI16, ITLN1, CNTN5, SERPING1, ACVRL1, FIS1, CA8, ALDH3A1, SMPD1, NIT2, PMVK, FLT4, WIF1, CTSS, BTNL9, PDCD6, CCL11, GC, NOTUM, IL18RAP, AHSG, COLEC11, TIE1, MCEMP1, DECR2, NDE1, LZIC, CCN4, BTC, IL17RA, TREML2, CDKN1B, COL1A1, CD5L, CD244, CST2, CA13, COL18A1, BOC, LRRC4B, CDH17, MAPK3, DLL1, ITIH5, VASN, TNFSF12, METTL24, MBL2, PGLYRP3, FAM3B, ATXN3, GSTA1, TGM4, IFNGR1, THBS3, ENO3, LECT2, S100A7, HSPA13, DCTPP1, PCOLCE2, DNAJB14, RTN4IP1, EPHB2, CCL21, ARFIP1, RIGI, GLCE, CX3CL1, CNDP1, PROC, SERPINA1, FGR, WFDC1, OSMR, NANS, PKLR, DEFB1, MTRF1L, SPATA20, IGFLR1, TMEM132D, RETN, CD300C, PSMB4, MAP1LC3A, GOLM1, LGALS3BP, ANGPTL4, POFUT1, TFF1, HHIP, PLA2R1, EFEMP1, CELA2A, ANXA5, FHIT, TREM2, CD36, VEGFA, PRSS3, GCLM, PREP, SDF2, MDGA2, RRM1, STX8, SNAP29, DDX19A, RAB22A, F2, PILRA, FGFBP1, QPCTL, MMP1, CRYZ, FBP2, ANKRD27, CTSZ, SLITRK3, AGT, CD55, OXT, MGAT1, KLRB1, B4GALT2, NMT2, PNP, POSTN, CPA4, PRKCSH, BCAM, SRA1, LGALS2, NADK, INSL5, GDF15, FLRT3, ST6GALNAC6, EBI3, GM2A, S100A4, GLB1, CLN5, LGALSL, SERPINF2, PDE5A, TMEM132C, IGFBP2, MAGI2, LY9, CBL, THSD1, MAPKAPK2, SPON1, LRRC15, FH, PPP1R1A, UPP1, IGDCC4, IL1R2, VOPP1, NT5C3A, C8G, CST7, PRSS2, TNFAIP3, STX7, CRYGD, SIAE, LAMC2, LCN1, ZYX, CLINT1, MFAP4, CAPG, UST, ENG, TBCE, HTRA1, NT5C3B, REN, BPIFB1, PIP, TGFBI, ARHGAP45, CFHR1, MMP8, TRIL, CRNN, CBR3, MSMP, CCM2, CSF2RB, SERPINB5, PCSK9, PLD3, SEMA3C, MANEA, COL10A1, RPS6KA1, SAA1, FLII, BMP7, VNN2, PARK7, C1QTNF9, NT5C2, KNG1, ASRGL1, ADH6, CFHR3, PGLYRP1, PGM2, SIGLEC5, CPQ, RMDN1, PPT1, CYB5A, DPY30, CXCL12, CD72, JAG1, SNPH, MMP10, S100A14, SPINK6, LYPLAL1, CRYBB1, VTN, TBCB, LYVE1, LEPR, KYNU, CHAD, CD33, CHGA, CHST9, UROS, IL1RN, TNC, EPHA1, SAT2, NTRK3, NQO1, IGF2R, CNPY3, AMIGO2, CPXM1, LRP8, PSAPL1, PDGFRA, GHR, APOL3, CTRB2, EMILIN3, CR1, RAD23B, NMRK1, LILRA6, SERPINE2, CLSTN2, PTHLH, SNUPN, CHST4, AOC2, CCL18, MATN3, TMEM106A, IL18R1, FSTL4, DARS2, DNAJB6, SNX8, HGFAC, VAV1, HTATIP2, IGSF3, PMM2, DCLK1, SCO2, PNLIPRP2, C5, ENGASE, IGFALS, FTCD, KLK10, UCMA, RAB21, MXRA8, ITPKA, CNTNAP2, GSTT2B, LMAN2L, LPO, CXCL16, TCN1, TES, ACAA1, SERPINA11, CXCL1, MX1, FCMR, STIM1, MAD1L1, INSR, BPHL, CMPK1, MAPK8, RSPO4, NAAA, NUCB1, CLEC12A, SERPINA9, HDHD3, CLMP, BPNT2, DTYMK, PLAAT2, GAS6, GGPS1, RNASE1

Column: ACEL-23-e14171-s002.xlsx-eTable_7-Unnamed_1
Genes (1437): MAPK9, CARD9, PMM2, PDGFD, UNC5B, MUC16, RET, THG1L, SRI, TPST2, TPSAB1, MLN, PIN4, GSTT2B, CADM1, RALB, GSTA1, TCL1A, CRELD1, PTK7, CERT1, PRG3, NCAM2, LGALS8, VEGFA, RNASE4, CD55, PLXNA4, NT5C3B, CYB5R2, GATM, CRIPTO, HGD, ECH1, RAB2B, SEMA4D, CTRB1, NPL, GUSB, BID, NIT2, HAGH, PYGL, GCDH, BET1L, CMBL, CLMP, TNFSF12, MATN4, SERPINF1, REN, LMAN2, SFRP1, EPHA5, SFRP4, CR2, F13B, TMEM106A, ELMO1, WFIKKN1, ETFA, PRCP, CCL22, GZMM, CCL8, IFNLR1, NAXE, SERPINB5, ABO, BTD, KRT5, UNC45A, KDR, GOLM1, NT5C, FGR, SPINT3, ELANE, IL36R, MMP9, PLTP, SIGLEC7, LY75, DTD1, C1QTNF5, TGFBI, NT5C3A, SCARF2, SULT1A3, GFRAL, F11, HS6ST3, MMP12, CXCL11, COLEC10, IFNGR2, LRRTM4, LGALS3, BCAM, IL9, COL6A2, EPHB6, GLIPR2, MCEE, PCSK1, FSTL1, ANXA1, IL22RA2, IL17B, ADGRF5, FAS, ABLIM3, NT5E, SPP1, PTPRJ, NEGR1, TF, GPC6, PRSS3, BTNL9, NTNG1, MRC2, MAPK3, PTPN7, KLK7, CYTL1, TXNDC15, EPHA4, CRADD, POGLUT3, SIRPB1, CLPS, CNTN4, STAMBPL1, RBP4, LILRA4, IDI2, HRG, TRDMT1, SERPINA3, CXCL16, SELE, NCR3, CDNF, MANF, KPNA6, SCARF1, TNFSF14, NELL1, ENPEP, PPFIA1, UROD, MGAT4B, NUDCD3, ARB2A, ACY1, CDH17, FCGR2A, DUSP28, UNC5D, PGLYRP3, CD48, DSG2, OBP2B, TPST1, DDX19B, CFI, HSPG2, SPOCK3, AKR7A3, EVA1C, POSTN, EPHB1, PRDX3, MASP1, FIS1, MX1, COL9A1, ADSS1, ALKBH3, GNMT, CNRIP1, TBCB, PSMB4, POLM, PRTN3, ACP5, ACVRL1, IDI1, MDGA1, MFGE8, CABLES2, SDSL, RBM17, MTPAP, NCAN, HJV, SULT1C2, ULK3, DTYMK, GPX7, SH3BGRL3, CTSV, WFIKKN2, UST, LDLRAP1, CRNN, PKP2, MYOC, SLITRK3, ROR1, NEK7, LRP12, STARD5, CSGALNACT2, NUCB1, DNAJC17, DBI, SORD, LYPLAL1, CALCB, GPC1, ARRB1, ACP1, APCDD1, RNASET2, PTN, CPB2, OSMR, F9, TNFRSF6B, SMPD1, IL1RN, IGLL1, GGPS1, HK2, APOC1, ACAN, DLK1, MFNG, DEF6, SLAMF6, NAP1L4, QPCTL, ANXA11, SIGLEC14, CD200R1, GZMK, GRN, LILRA6, SRL, CPM, RAB22A, PEBP1, PSMD9, TNFRSF1B, AKR7A2, PLA2G7, ACAT1, GC, MTIF3, CTSS, NOG, ITIH5, MYORG, KIR2DL4, CHCHD10, CTRB2, MANEA, HSD17B7, PSG7, CRTAM, CNDP1, APMAP, SMOC1, TNR, LRPAP1, MST1, PLA2G12B, CCL3, FJX1, LSAMP, HABP4, ASGR1, DLL1, SPINK6, MZB1, MYDGF, SIGLEC6, NPTX1, SERPING1, KLKB1, NPTXR, QSOX2, INHBB, TLR1, CA10, ARSK, SCARA5, C1GALT1C1, CA1, PECR, MTMR6, RSPO3, B3GAT3, PPP1R14A, TXNDC5, EDAR, FSTL4, ASL, SELPLG, ATRN, LILRA5, SHBG, PATE4, CXCL1, OVCA2, PTGFRN, PLEKHA7, TREM1, GLYAT, CD58, TAPBP, PNLIPRP1, RAB1A, WIF1, FKBP4, POFUT1, PDK2, EGFLAM, BPHL, ASAH2, IL27RA, C6, EDA, FLRT3, NFKB1, SCUBE1, PMEL, ENPP6, GP5, FCGR3A, IDUA, CHST15, COL18A1, HTN3, PDCD1LG2, PIP4K2A, AHSG, C1QC, ALPP, GRPEL1, PPID, FHIT, TMEM132C, OTC, HNRNPAB, ACAA1, KLB, OXT, FGF2, PHPT1, CD177, GLTPD2, PAM, MAPK13, FBLN1, BPI, CHRDL1, FGFR3, THBS4, MGAT4C, CAMKK1, LEPR, SNCA, GSTP1, PDK1, FAIM, SCO2, KLK11, TMEM9, LCN1, COLEC11, SCGB3A1, OLFM2, GUCA2B, SDF2, MGAT2, PLXNB2, ENTPD1, GPD1, IMPA1, SDCBP2, NUDT2, CLEC4C, ROR2, IFNAR1, AFM, GNPDA1, PPA1, ANGPTL3, F2, CCL5, SMOC2, CXCL5, DNER, ENTPD5, DCLK1, DPT, REXO2, TLR3, GSTM4, GDF15, PSG4, CTSZ, FAM20B, KL, ALDH3A1, H6PD, MSMB, SPINK5, DLG3, UNC5C, MCF2L, CLSTN1, FCMR, GLCE, GAA, MET, AIF1L, ARSB, KREMEN1, BTNL8, MXRA8, IL1RAP, C1orf198, IL11RA, PLAU, SPON2, NID1, TREM2, SYT11, DDX19A, ALAD, RRM2B, CNTN1, TK2, CPN2, MRC1, RSPO4, MAN1C1, SECTM1, SERPINA5, AKR1B1, FBLN5, AGT, AMY2A, BMPER, GSTM3, ITPKA, SPINK4, CAPG, NAGK, LGR4, PGM1, TGM3, APOC3, SPARCL1, ACP6, FKBP1B, HDHD3, DNAJB11, PCSK9, APOE, HPGDS, B4GALT6, CBLN1, SPOCK2, TXNL4B, IHH, NAGPA, TMEM132A, FCRL3, CBR1, GPCPD1, CHST9, PIP, CR1, ASRGL1, CCM2, LILRB2, ENPP7, UBASH3B, CHMP2B, ACADSB, FAM3B, CHKB, SWAP70, CD300A, SYTL4, GRHPR, ATXN3, SHMT1, TNFAIP8, CCL14, MMP16, CD59, LILRA2, TAGLN2, ARFIP1, CRISPLD2, XCL2, AP1G2, EPHA2, NDST1, GNPNAT1, F10, IGFBP7, KLK8, SBDS, BTN3A3, ATOX1, NTRK3, SOD3, ITPA, ERBB3, PDHX, ASF1A, RNASE1, HAPLN4, ENPP5, HP, CLN5, PLEKHA1, CST3, PROK2, NAAA, LMAN2L, MICB, NAPG, MTRF1L, PRPSAP2, NDRG3, CHMP3, C9, ALPG, MATN3, B3GLCT, LRP8, PCOLCE, DARS1, EMILIN3, RAB31, IGFLR1, VPS26A, FGL1, ICAM4, CD300C, VEGFD, SEMA5A, PHEX, LPO, SMAP1, OLFML3, CCL18, TNFAIP6, VWC2, AKR1C3, EVL, HSPB1, HSD17B14, CLEC3B, GNLY, TTL, APCS, NPPB, IDH1, APOL3, CFD, SERPINA12, F5, TEK, ISCU, ACOT8, CACNA2D3, SERPINA7, CD36, TMEM132D, CD33, TFF2, LRIG3, PCSK7, TIE1, CTSO, PROS1, SERPINB8, MFAP4, PIR, MATN2, ITIH2, XRCC4, C1R, CRP, DLD, UGDH, TIMP4, ARHGAP25, CBLN4, CPQ, NRP1, FCRL1, FER, PTHLH, OLFM3, SCUBE3, CPZ, CXCL12, LAG3, NTN1, HOMER2, AMIGO2, HDGF, RMDN1, FETUB, CRISP2, COLEC12, ALDH3B1, RTP4, MMP1, AP2A2, PGLYRP2, CST6, NISCH, BOLA3, SERPINE1, HGF, RAP1GDS1, SEPSECS, NAE1, ISLR2, CLEC11A, FLII, C1QTNF9, ITGA2, FGFR1, ANKRD27, NQO1, HINT1, NLGN2, GLRX, GCA, A1BG, PRSS22, PLCG2, CSRP1, CCS, STAT3, VWA1, APOM, PLAUR, RIGI, DTD2, COL2A1, FKBP7, USP8, CYB5D2, LYZ, SNPH, PKDCC, CKMT2, CXCL9, PLOD2, ARL3, VARS1, IGDCC4, SH3BP2, GLA, ECI1, PMM1, IGF2R, SELL, SLPI, ADAMTSL1, UPP1, CFHR2, DDT, DPY30, PLXDC2, CCL17, CAT, B3GALT6, EPB41, EPHB2, COL6A3, CASS4, CNTFR, ENO3, NMRAL1, KLK12, NLGN4X, ADH5, FAH, EPHA1, NDE1, FUT3, TGM2, SIAE, GSR, PNP, LIFR, FBP2, SERPINA11, RPS6KA1, MPPED2, CA6, HAVCR2, GFRA2, TWSG1, FLRT2, NAGLU, FBP1, SMPDL3A, FCRLB, XXYLT1, LYVE1, LIPN, TFF1, AARS1, ARG2, RRAS2, CDCP1, QDPR, PPIC, CASP3, NT5M, ICAM1, FOLH1, ACAT2, RNASE2, HPCAL1, ARSA, MMP8, LGALSL, S100A14, QPCT, PDE4A, EFS, NID2, MAN1A2, DBNL, AOC1, CDHR5, ADA2, REG1A, NCAM1, ICAM5, KYNU, CDH5, ALDOC, AKR1A1, SIGLEC5, PPT1, GSTO1, CTSH, SRGN, CALCOCO2, LILRA3, PSG9, SGK3, A2M, NPTX2, PGP, IL16, NADK, TSG101, GBP1, LANCL1, TIMD4, IL18R1, CNTN2, THBS2, NTN4, TAPBPL, HTRA1, BIN1, MAX, APOBEC3G, IL7R, SPHK2, NHEJ1, CCNH, CRABP2, CLEC12A, NMRK1, SAR1A, ALOX15B, PLA2R1, PALM, DNAJB14, CEMIP2, DNAJC10, VIM, IL12RB1, GSTT1, USP15, ERAP2, BRSK2, MTHFD2, RBP5, RAB6B, SEMA3E, SPINT1, CFHR5, CHL1, RGS18, NFU1, PCSK2, GABARAPL2, UBE2F, PNKP, DCTPP1, AGRN, PCDH9, LEAP2, SERPINA4, FASN, KCNAB2, EGFL6, KLK3, S100A7, GXYLT1, LINGO1, FN1, ADAM23, ZG16B, GFRA1, TES, ENG, FMOD, ROBO1, IL1R1, MMAB, CD200, HDHD2, PSAPL1, CD40LG, SIRPG, GLRX3, PREP, PDGFC, TCN1, LHB, ZFAND1, REG1B, MGP, LBP, ERN1, CD5L, LGMN, FAM162A, PSAT1, PARVA, TIMP3, PIGR, ACADM, B4GALT7, SH2D1A, GRAMD1C, PLAT, BOC, DPEP2, MTHFS, CD7, MAD1L1, MTFR1, IL3RA, GSTM1, ECI2, CNTNAP2, FABP1, ST3GAL1, SDF2L1, FCGR2B, TSTD1, RNPEP, CTSB, MYBPC1, ANXA2, NUDT12, STX7, REG4, CD274, IFIT3, CSF1R, TREML2, PRSS2, PENK, CRHBP, EIF1AD, SAT2, IRAG1, TEC, SPATA20, RARRES1, ADH4, TMEM190, SERPINB13, FAM177A1, PTGR3, SERPINA10, MAPKAPK2, AGER, NT5C2, GSTZ1, CELA2A, ST3GAL6, TFF3, ASMTL, CCL15, CLSTN2, PDE3A, PDGFRA, DAPP1, AGAP2, EHBP1, BCAT2, EFNB1, CHGA, SIGLEC1, GP6, EGLN1, RFK, LARGE1, ALDOB, TMEFF1, CA5B, IL6ST, SNAP29, PGLYRP1, SV2A, CDKN1B, FCGR3B, RBP1, DNAJB12, NANS, PSG3, ITIH3, CXCL6, RNASE6, LILRB5, HSP90B1, HEBP1, NUDT9, APOA5, C7, SAA4, TAGLN, SERPINA1, IBSP, DSCAM, NT5DC3, CD68, MYO6, FAM3D, LILRB3, KIAA1549L, PEAR1, IL33R, IVD, S100A12, MAPK12, CPA4, SERPINF2, TFPI, AZGP1, FTCD, INSL5, RARRES2, AIF1, CHST4, CACYBP, SEMA3C, TNFRSF17, PSAP, CD8A, NOTUM, KLK14, C1RL, CLEC1B, SNX8, SRA1, HHIP, ANGPTL1, CRYGD, TNFAIP3, ABHD10, LRIG1, OAF, PNLIPRP2, POLI, IRF3, IDE, ABL2, ENTPD6, TNFRSF19, S100A2, CLIC5, IL17RD, TNFSF8, SERPINE2, HYAL1, ECM1, CCL7, POMGNT2, COL10A1, MYZAP, ADI1, IL15RA, GCLM, CTSF, GLUL, CCN4, CCL25, TNFRSF11B, DLK2, NME4, CD72, PLXNA1, ITIH1, SH3BGRL2, DEFA5, MPO, DNAJB4, C3, FCN2, SIGLEC9, SPINT2, SPHK1, APOH, PMVK, PDLIM4, CST5, PLA2G2A, ADAMTS13, CREG1, MLYCD, PTGES2, GMPR, NMB, CHRDL2, PFKM, OMG, CHST11, NQO2, ALDH2, GHR, CPB1, GLRX2, PF4V1, CD14, GKN2, HSF1, PDE5A, STIM1, DNAJC27, FH, YWHAB, AGFG1, B3GNT8, GSS, FAP, LGALS9, ADAMTS5, ASPH, MIA, CST7, KIAA2013, GUK1, HADH, ALCAM, SELP, MDK, XG, C4BPA, DCXR, FUT5, STAT6, BCHE, SNX1, APOA4, KIR2DL3, COL6A1, NCR1, SPINK1, GM2A, C1QTNF3, THSD1, CCL23, DPP7, FCRL6, ARPC1B, ITLN1, B4GALT1, TYRO3, BOLA1, A2ML1, FABP2, DEFB1, CRYZ, POFUT3, VIT, TEPSIN, VSIR, C8G, MCL1, LILRB1, ART4, BTC, PXDN, SLITRK4, SIRPA, INHBC, BCAN, LGALS4, BDH2, TAX1BP3, HS6ST1, MMP10, GPC5, FAM171B, SEMA4A, LYN, CFH, UBE2C, NFASC, ADH6, CTSD, TIRAP, MPL, RIDA, PLEK, GLO1, IL5RA, HTATIP2, GSN, LAMC2, ACOT13, EBI3, UCMA, SERPINA9, ERAP1, RSPO1, PILRA, AKR1C4, TNC, ANG, ANXA5, SFTPB, DNAJB6, COL11A2, SELENOW, UXS1, IL6R, LUM, LTF, WFDC1, ANTXR2, SF3B4, EGFR, PPIL1, HEXIM1, MFAP2, PRSS27, RNASE3, AMY2B, ATP1B2, MSR1, ESS2, CFHR4, BST1, WARS1, APOB, MMP13, GMPR2, SLAMF7, LY9, NTM, EPHA10, TPP1, ADGRE2, ROBO2, SARS2, CRYBB1, FAM151A, KLK10, CNP, SPINK2, CHAD, CST1, ARHGAP45, BDNF, TMEM106B, GAS6, ADH1A, ENGASE, PCYOX1, LCT, COL15A1, BPNT2, MANSC1, SPINK7, CBL, ADIPOQ, CRTAC1, KNG1, DKK1, SNUPN, POR, NPNT, BPIFB1, AGRP, ICOSLG, RPIA, LGALS2, GREM1, MANSC4, CFHR1, SVEP1, MBL2, UGT1A6, PDCD6, PCBD1, MMP19, CST2, SULT2A1, ESD, CA13, NEO1, PDLIM1, RBP7, CX3CL1, RTN4R, LDHA, GBP2, FGG, C1S, IL12B, OGN, DKK3, PTPRU, HMOX1, ANXA4, REG3A, DDC, PDIA5, MANBA, SPON1, CPOX, HEXIM2, PLG, ISG15, RHOC, OLFM1, SAA2, C5, AMBP, EFEMP1, SIRT3, ENSA, RTN4IP1, PDCD5, DSC2, SFTPD, PLD3, IL1R2, CCL16, APLP2, CRLF1, SYK, CBR3, IRAK4, PLXNC1, CEL, PRSS57, HGFAC, ITIH4, EGF, CD209, SCG3, TCEA2, TNXB, CNN1, SAA1, IGSF8, MAP2K1, VWA2, RGMA, ADAMTSL2, PDCD6IP, EREG, KLRB1, TRIM3, MMP7, PCNP, PRPSAP1, TGFBR3, GNPTG, IGFBP3, ACBD7, FUT8, PGM2, GP1BA, FCN1, LRRC15, PZP, MTHFSD, VEGFC, ESM1, DECR2, PCOLCE2, SEMA3G, TMEM132B, KLK13, F7, CROT, B3GNT2, METTL24, RETN, FLT4, LIMA1, ENPP2, C2, GALNT16, PARK7, CETN3, DPEP1, CNPY3, LGALS3BP, HPSE, UBLCP1, DARS2, TAC1, FSTL3, CNTN5, PTGR1, ESAM, POGLUT1, GGH, CD163, TFRC, HEXB, GNRH2, LRP11, NRXN3, REG3G, ARHGEF25, NUDT5, TNFRSF21, DAPK2, PPCS, CCDC126, FRZB, ACE, TCN2, NPW, PRDX1, ALDH1A1, FAHD1, UROS, IL17RA, CCL21, LEFTY2, PACSIN3, MVD, IGFALS, CPXM1, COLGALT1, GCKR, HBZ, LRP4, CA11, VNN2, TLE5, LDHC, HAPLN1, ATF6B, RPE, TBCE, HAVCR1, ERO1B, PRKCSH, CST4, CFB, HIBCH, PF4, PTPN9, STC1, FAM20A, IL13RA1, PC, KYAT3, APOL1, S100A16, CA3, LYPD3, RGMB, TESC, ISOC1, FCRL4, COCH, PPIE, APOF, B4GALT2, YEATS4, IGBP1, PLCG1, PLXND1, CPNE1, HS3ST3B1, HMG20B, VWF, GPNMB, PSG5, ENDOU, ASPN, CCDC80, ALDH6A1, INPP5B, RECQL, PIANP, FAM234B, NOTCH1, ACADVL, COMP, ANGPT2, CHIT1, WWOX

Column: ACEL-23-e14171-s002.xlsx-eTable_8-eTable_8_Associations_Between_Genetically-Proxied_Protein_Expression_and_Aging-Related_Traits_Using_meta_cohort_as_Exposure
Genes (713): GGH, PDLIM4, CBR3, CP, GALNT16, NRP1, LILRA5, HDGF, AOC1, ADH5, B3GNT8, CCNH, RARRES1, CBR1, IGDCC4, APOB, RNASE1, CCL8, RGMA, SEMA5A, CCL15, IL27RA, RNASE6, SPATA20, ENTPD1, MANSC4, PGM1, NT5C, KLK10, NRP2, PDE5A, CEL, C7, POFUT3, CLEC11A, C1QL1, CD5L, TMEM106B, PI3, B4GALT2, OSMR, IL23R, MANEA, SIGLEC12, PATE4, CCL4, SPON2, FCRL3, GFRA2, IGFBP5, CA6, CREG1, CA10, NTM, B4GALT6, LGALS4, CTSD, ORM1, FCN3, GFRA1, IFI16, LILRB2, PLA2R1, ADM, SIRPB1, PYY, TPST1, GP1BA, CASP3, CCN5, ST3GAL6, PPIE, FUT8, TNFRSF19, PPID, ALDH3A1, NUDT9, LECT2, XXYLT1, DEFB1, GPX7, FGFBP3, CCL14, ANGPTL1, BCAN, LMAN2L, AFM, SIGLEC14, ADIPOQ, DUT, UXS1, LILRB5, LANCL1, MSMB, CPB2, PNLIPRP2, OLFM2, UNC5C, NPNT, LSAMP, QSOX1, IGF2R, SEMA3E, IL12B, LGALS3BP, IL17RA, FCRL6, CRISP2, THBS2, RSPO3, ERAP1, SERPINA1, CST5, CHRDL2, PTN, B3GAT3, PPT1, FAM3B, LHB, CD274, CNTNAP2, FMOD, VSIR, NEGR1, ACP6, EVA1C, LRRC15, CALCOCO2, RAB6B, UST, NAGPA, ROR1, HS6ST1, AMY1A, CA3, SELP, KDR, DSG2, FRZB, OAS1, SEMA3G, MFAP2, F7, CCL4L1, CTSF, SIGLEC9, DKK3, DCBLD2, CROT, HSD17B14, FAM20A, SERPINA4, SIGLEC6, UBASH3B, CLIC5, CTSC, CD300A, C1QTNF5, LCT, RETN, MPO, WFIKKN2, BPI, CHL1, IL18, CPM, CLPS, ADAM23, KLK7, TXNDC15, IGLL1, HSPB1, DPP7, NTNG1, ENTPD5, C1QC, PLXNA1, EBI3, FN1, ESD, CYB5D2, TIMP2, ARFIP1, FTCD, BPIFA2, NTN4, KIAA2013, PREP, POMGNT2, FLRT2, LILRA4, VEGFC, FAM151A, SIGLEC7, CFHR1, CRELD1, PSMB1, SERPINE2, WFDC1, PSG3, IL1RAP, IL12RB2, CXCL6, PLAUR, CHST12, PDCD1LG2, PLA2G2A, MXRA7, KLK13, CCL23, HP, CRHBP, PIP, NUDT12, MBL2, CD48, LRPAP1, ADAMTS13, DPEP1, HPSE, FAM3D, POGLUT3, CFH, AFP, B3GALT6, CLEC12A, DYNLL2, SPOCK2, TMEM132D, MMP7, NID2, DEFB104A, PGLYRP1, ST3GAL1, TAPBPL, NPTX1, ITIH2, CHST9, HDHD2, LGALS3, FAM171B, RBP4, UCMA, ISG15, FGFR3, IL18R1, GAA, IL5RA, CCN4, PAM, MANSC1, PDIA3, THSD1, BOC, ADH7, RFESD, AGT, ESAM, RET, NPPB, APCS, IL16, ERAP2, IL15RA, LYVE1, CTSB, IL1RN, PSAP, CKM, BTNL8, QDPR, CA13, DKK2, SHANK3, PRXL2A, CD7, FCN2, COCH, CD200R1, LRRC4C, EPHB6, LIPN, C1QTNF3, GSTO1, CPNE1, MTHFS, CPB1, IFNLR1, LILRB1, MANBA, PDIA5, TIMP4, TYRO3, RPN1, PTHLH, ACHE, ZG16B, CNP, SCUBE1, B4GALT1, LRRN1, CCDC126, TNFRSF10B, SERPINA3, GALP, ENPP7, IL6ST, RTN4R, SFTPB, SMPD1, CFI, IL36R, TEPSIN, MATN4, PLG, TIRAP, SEMA4D, FUT5, SPARCL1, NMB, OAF, PDCD5, GFRAL, ADAM22, PPIL1, NTN1, HGFAC, REG1A, APOA1, PCYOX1, CD55, GNMT, COL15A1, SELL, FCER2, TIE1, DNAJC30, RNPEP, CYTL1, FETUB, PENK, ERO1B, TPST2, SEMA4C, MAN2B2, ITIH5, GPNMB, RGMB, CTSS, OSCAR, MGAT4B, PPA1, CNTN1, CST6, ADGRE2, SERPINA11, CDNF, CNTN2, QPCT, IL18RAP, SEMA3C, GLTPD2, COL6A1, ACP1, SPON1, APMAP, CNTN5, SCG3, GNLY, SERPINF1, SHBG, AMY2B, TIMP3, GZMM, UNC5D, CLEC3B, VIT, PLEKHA7, SFRP4, CLEC1B, DKK1, CST2, SPINK2, SWAP70, NAAA, CCL25, CTRB1, CNTN4, LAMC2, MIA, SELPLG, MTRF1L, AKR1B1, PTPRU, HSP90B1, FSTL1, PROK2, ALPG, GNRH2, CA8, TEK, IFNAR1, ADAM19, GPC1, GP5, PRTN3, PLAT, OBP2B, CDH11, IGFBP7, RECQL, CPQ, CXCL11, RNASE4, HAVCR2, HPX, C5, GPC5, LGALS2, EFEMP1, SLITRK3, NOG, CXCL10, OXT, LRP12, AZU1, COL18A1, RNASE3, MYORG, ULBP3, KIAA1549L, PSG4, FCRL4, MMP8, ALPP, LAG3, POSTN, CA1, CCL5, CD300E, DPT, ATP1B2, CRP, PEAR1, IGFLR1, LEPR, CST7, ARHGAP1, SIRPG, SIRPA, SNCA, S100A4, ERLEC1, PLXNC1, THBS4, WARS1, CREB3L4, PCOLCE2, CCL16, C4BPA, RMDN1, AKR1C1, UROS, EMILIN3, SCARF1, VEGFA, JAM3, MAN1A2, NPTXR, KNG1, CLEC4C, MANF, ASIP, GLRX2, VAV1, PEBP1, H6PD, KLRB1, TREML2, NCAM2, SOD3, PRSS57, CFHR4, WFDC5, ICAM5, C9, DSC2, MMP1, BPNT2, FKBP7, CXCL16, AHSG, S100A7, PGLYRP2, RELT, SPINK6, PDGFD, ACE, AKR7A2, EPHB2, OLFM1, APOL1, LY9, LBP, VWC2, NQO1, BPIFB1, CRLF1, LRP11, ADAM12, HPGDS, NFASC, APOA5, EDAR, METTL24, SPOCK3, NLGN2, CCL27, SPINT2, RIDA, GSTA1, CLN5, PCOLCE, LPA, NTRK3, AP1G2, GNPTG, CD14, CRTAC1, ALCAM, CBLN1, CPA4, F11, FLRT3, IL1R1, IDUA, TYMP, CST3, CCL18, ASPN, MGP, PCSK9, CPZ, IL7, INPP5B, POGLUT1, MAPKAPK2, IL11RA, PTGFRN, SECTM1, LILRA3, PLXNB2, POFUT1, TNFRSF6B, ECH1, GSN, GKN2, QSOX2, QPCTL, PZP, FCGR2B, FGF2, LILRA6, CST1, ECM1, SPINK5, C1RL, TMEM132A, GLO1, SMOC1, TMEM132C, MGAT2, DNER, B3GLCT, PRDX6, TREML1, ENDOU, ACP5, CD8A, TNFAIP6, TMEM190, TGFBI, CSGALNACT2, GRAMD1C, FABP1, TFF1, SPINK1, ART3, CRTAM, RSPO4, DLL1, PIANP, CSF1, CTSH, MFGE8, MMP10, GRN, SCARF2, PCBD1, IL10RB, FGL1, NCR1, CDCP1, FAH, PTGDS, GSTP1, RARRES2, F10, PXDN, COLEC12, MCAM, PSAPL1, GDI2, LEAP2, RRM2B, LGMN, CACNA2D3, MAPK13, CSF2RB, CST4, GP6, LGALS9, PRCP, IL17RD, LRIG3, NELL1, APOH, SLAMF7, FLT4, MAN1C1, ADA2, ASPH, BST1, CRISPLD2, PCSK1, ICOSLG, CFHR5, TGFB1, ART4, NAGK, FCGR3B, PRSS22, LRP8, AKR1A1, IL1R2, CD300C, WFIKKN1, CHIT1, CNTFR, KLK8, SHMT1, IDO1, C1orf56, NMRAL1, REG3G, ISLR2, CCN2, TCN1, VWA2, MMP12, BTD, SULT2A1, SVEP1, CD33, PTGR1, CD177, TREM1, FUT3, CBLN4, SPINT3, ANG, PCDH9, LMNB1, TCN2, ST6GALNAC6, XCL1, CRYZ, IL7R, IL17RB, ADH4, CAPG, CDON, F13B, CNDP1, NCAM1, EGF, TREM2, RNASE2, C3, CLMP, CD59, PF4V1, NEO1, NPW, APOBEC3G, MRC2, ENPP5, HIBCH, FCN1, SERPINF2, HBZ, GLCE, REG4, APOF, ICAM1, TNFRSF11A, MMP9, DLK1, CCL3L1, GSTM3, PKDCC, PLAU, TF

Column: ACEL-23-e14171-s002.xlsx-eTable_9-eTable_9_Bayesian_Colocalization_Analysis_of_Candidate_Causal_Proteins_and_Aging-Related_Traits
Genes (18): GMPR2, MST1, GSTO1, ECM1, POGLUT3, LANCL1, SERPINF1, POLI, EFEMP1, ALDH2, LCT, PLXNA1, B3GNT8, MAX, ISLR2, USP8, PSMB4, TYRO3

Column: ACEL-23-e14171-s002.xlsx-eTable_10-Unnamed_1; ACEL-23-e14171-s002.xlsx-eTable_12-Unnamed_1
Genes (10): MAX, PSMB4, LCT, ISLR2, USP8, GMPR2, EFEMP1, B3GNT8, MST1, ECM1

Column: ACEL-23-e14171-s002.xlsx-eTable_11-eTable_11_Confounding_Traits_Associated_with_Variants_of_Candidate_Causal_Proteins
Genes (14): ECM1, LCT, GSTO1, POGLUT3, B3GNT8, GMPR2, MAX, MST1, ALDH2, LANCL1, SERPINF1, EFEMP1, ISLR2, PLXNA1

Column: ACEL-23-e14171-s002.xlsx-eTable_14-eTable_14_Assessment_of_Causal_Relationships_between_Genetically_Proxied_Candidate_Proteins_and_452_Circulating_Metabolites
Genes (12): PLXNA1, GSTO1, ISLR2, LCT, SERPINF1, B3GNT8, ECM1, MAX, PSMB4, USP8, MST1, LANCL1

Column: ACEL-23-e14171-s003.docx-0-Support_table_1_Associations_Between_Genetically-Proxied_Protein_Expression_and_Aging-Related_Traits_Using_UKB-PPP_cohort_as_Exposure_1
Genes (7): MAX, USP8, ISLR2, EFEMP1, GMPR2, MST1, ECM1
